Source: Rummagene, which extracts columns of genes from supplementary tables. Genes are given as human symbols even where the study used another organism, and not in the table's order.

Genes (7): YAP1, MYC, HDGF, YTHDF2, SOCS2, SOX2, ADAR
Column: fimmu-17-1749911.nxml-Table_1-Target_gene

Genes (5): YTHDF1, METTL3, FTO, METTL14, ALKBH5
Column: fimmu-17-1749911.nxml-Table_2-m6A_regulator

Genes (5): FOXM1, NOTCH1, TRIM29, PTEN, PHLPP2
Column: fimmu-17-1749911.nxml-Table_2-Target_gene

Genes (5): IRAK4, BRD9, AR, BTK, STAT3
Column: fimmu-17-1749911.nxml-Table_3-Target

Paper: PMC12901410
